Gene lists read by software from the paper's tables and supplementary files (Rummagene). Names were converted to human gene symbols, whatever the organism studied; row order is not kept.

Genes (5): GAPDH HPRT1 VEGFA VEGFB VEGFC
Column: APJCP-18-1655.nxml--primer
Caption: concentration was then normalized in series of PCR by using HPRT and GAPDH primers (**Table 1**)  Real-Time PCR PrimersGAPDHHPRTVEGFAVEGFBVEGFCVEGF-R1VEGF-R2

Paper: PMC6373800
